Gene lists read by software from the paper's tables and supplementary files (Rummagene). Names were converted to human gene symbols, whatever the organism studied; row order is not kept.

Genes (6): ALKAL2, DSTYK, EPHX2, PPL, SCARA3, SH3YL1
Column: 11357_2024_Article_1481.nxml-Table_1-Gene

Genes (8): ACP1, ALKAL2, EPHX2, HTRA1, OCA2, PPL, SCARA3, SH3YL1
Column: 11357_2024_1481_MOESM2_ESM.xlsx-ST1-Unnamed_5

Genes (15): ACP1, ALKAL2, CCDC25, CNTN2, DSTYK, EPHX2, ESCO2, FAM110C, GJA3, PBK, PPL, SH3YL1, ST3GAL6, TMCC2, UBN1
Column: 11357_2024_1481_MOESM2_ESM.xlsx-ST6-Unnamed_13

Genes (9): CCDC25, CPOX, DCBLD2, DSTYK, ESCO2, ROGDI, SEPTIN12, SH3YL1, UBN1
Column: 11357_2024_1481_MOESM2_ESM.xlsx-ST6-Unnamed_23

Genes (13): ACP1, ALKAL2, ARMS2, CCDC25, FAM110C, GLYR1, KANSL1L, MACF1, PLEKHA1, PPL, SH3YL1, TMCC2, UBN1
Column: 11357_2024_1481_MOESM2_ESM.xlsx-ST10-Supplementary_Table_10_Gene-based_enrichment_analysis_results_for_GWAS_of_RAG; 11357_2024_1481_MOESM2_ESM.xlsx-ST10-Unnamed_1

Paper: PMC11979078
